Paper: PMC4802496
Source: Rummagene, which extracts columns of genes from supplementary tables. Genes are given as human symbols even where the study used another organism, and not in the table's order.

Column: v1.xml-Table_2-a_Top_ten_genes_positively_correlated_with_ΔPC1_EMT
Genes (9): AHNAK2, CAVIN1, CAVIN3, CD109, GAS1, GFPT2, MEIS2, NXN, WWTR1
